Paper: PMC12235719
Source: Rummagene, which extracts columns of genes from supplementary tables. Genes are given as human symbols even where the study used another organism, and not in the table's order.

Column: br-23-03-02027.nxml-Table_II-Characteristics
Genes (8): IL22 IL9 IL4 IL6 HAVCR2 IL13 CD274 IL10
